Source: Rummagene, which extracts columns of genes from supplementary tables. Genes are given as human symbols even where the study used another organism, and not in the table's order.

Genes (29): GALNT1, PTMS, PAG1, FAM3C, TIGIT, PHLDA1, CXCL13, CD7, TNFRSF1B, GBP2, LAG3, MYO7A, IFNG, ENTPD1, CSF1, KIR2DL4, ITGAE, RAB27A, RDH10, CTLA4, TNFRSF9, CD27, AKAP5, TNS3, LYST, SNAP47, PDCD1, CCL3, HAVCR2
Column: 12885_2025_14261_MOESM3_ESM.xlsx-T_cell-Dysfunctional_signatures_of_Tterm

Genes (29): SOX4, NR4A3, FOXP3, EOMES, TOX, IFI16, BHLHE40, ZNF683, BATF, TBX21, ZBED2, HOPX, TOX2, ETV1, TCF7, NR4A1, RBPJ, BCL6, STAT3, ETS1, ID2, DRAP1, VDR, BTLA, NR4A2, IKZF3, PRDM1, ID3, CD200
Column: 12885_2025_14261_MOESM3_ESM.xlsx-T_cell-Immunesuppression_related_TFs_of_T_cells

Genes (16): HAVCR2, IL2RB, BTLA, CD274, EBI3, PDCD1, LAG3, LAYN, CD96, IL2RA, ENTPD1, CTLA4, TIGIT, VSIR, IL2RG, CD47
Column: 12885_2025_14261_MOESM3_ESM.xlsx-T_cell-Co-inhibitory_molecules_of_Treg

Genes (11): TNFRSF4, CD40, CD48, TNFRSF9, TNFRSF25, CD70, TNFSF9, ICOS, CD226, TNFSF8, ICOSLG
Column: 12885_2025_14261_MOESM3_ESM.xlsx-Macrophages-Co-stimulatory_Molecules

Genes (12): KIR3DL1, HAVCR2, LAIR1, LAG3, PDCD1LG2, CD244, CD274, VTCN1, NECTIN2, NRP1, CTLA4, HHLA2
Column: 12885_2025_14261_MOESM3_ESM.xlsx-Macrophages-Immune_Checkpoints

Genes (11): HLA-DRB1, B2M, HLA-DPA1, TAPBP, HLA-F, HLA-DRA, TAP1, HLA-B, HLA-A, HLA-E, HLA-C
Column: 12885_2025_14261_MOESM3_ESM.xlsx-Macrophages-MHC_factors

Genes (1279): RENBP, CD82, LGALS2, GIMAP1, SLIRP, ATP2B1, CKS2, TDP2, PDIA4, RPS27, GPBP1, SERTAD1, CCL5, ELMO1, C1orf52, TSPAN4, COX6B1, ARFIP1, AKR1A1, ITPR1, MMP1, SUPT16H, CYBB, EXOC1, HLA-DOA, PIM3, ABI1, RAC2, TCF4, RPS28, GPR34, RPS24, IL2RA, SNRPE, ATG4C, SPRED1, PANK2, RNF115, CD52, SSNA1, EGR1, GALC, SECTM1, CPNE3, NR4A3, FGFR1OP2, FBP1, PLOD1, STRN, TBC1D17, ABCA1, UNC93B1, POR, MDH1, ITGA9, TIMP1, FAM3C, CEBPZ, SCPEP1, RBM3, ZCRB1, KIF1B, PFKFB3, STRN3, CCL3, DMXL1, STX3, CTSD, PSMB8, ARMCX1, DPYSL2, SNAPC1, LPAR6, STAT4, ATG3, BRCA2, CPED1, SLAMF1, CLEC4E, PIGS, TFPT, SAT1, OLR1, ASAP1, CD84, CLEC10A, EIF4E2, ARF6, HOMER1, RPS4Y1, NDUFB11, SRP72, ATP5PO, CFDP1, PID1, COLEC12, FNIP2, MCTP1, RPLP2, SGMS1, RB1CC1, SERPINB1, MALT1, EPM2AIP1, HOMER3, PLA2G7, IDH2, ATP5F1E, TNFAIP8, PIM1, GET3, GTF3A, SSBP1, AKR1B1, BSCL2, COPS5, PA2G4, IGFBP4, GALNT6, G0S2, NFAM1, CEPT1, LGMN, CHCHD7, MT1G, CMC1, CIRSR, ITGB7, COXFA4L3, KCNE3, RPS29, ASAH1, RDH11, MDH2, CD59, SIDT2, GPR65, CPVL, ALKBH7, PSMC4, USP22, PYGL, GPR157, EIF5A, TATDN2, SLC41A2, PARP1, TRAF1, CD44, LHFPL2, HCAR2, OLFML3, SERPING1, USF2, NDUFA5, F3, FUOM, HPSE, FBXO7, SF3B5, LACC1, RASGRP3, MRPL14, TTYH3, CORO1A, MYO5A, CD9, NCR3LG1, HERC5, PPP4R2, MSR1, GPR183, NADK, VDAC3, ISG15, PHF19, PET100, ZFAND2A, ACSL1, ANKRD37, IRF4, AGO2, SCARF1, SLC11A1, G3BP2, IL1B, BTG3, C1QBP, IRAK3, ZC3H18, TOMM5, SEC62, MGST2, EIF3D, PAIP2, GLRX5, VHL, TNFAIP6, RPL6, NHLRC3, LIMD2, CBR1, IL1A, ANP32B, HIPK2, BACC1, QSOX1, PHTF2, CLEC4A, TMA7, TREM2, EIF3I, CLEC5A, NIBAN2, RABGEF1, CBLB, RPS14, LILRA1, RPL14, MRPL34, JMJD6, CSTA, RASSF4, POLR2L, FBXL5, LTBR, MT1E, LRRK2, NDUFB4, ABHD17A, MPC1, MAPK13, ABCC5, MRPL57, RPL26L1, CCND1, FRMD4B, JUN, NCSTN, ATP5F1C, VOPP1, CTSA, GADD45G, PRELID1, SNRPD3, APBB1IP, NAGLU, SMARCC1, AKIRIN1, POLR2J, CMTM7, NFE2L1, BUB3, EVL, APOL1, IL1R1, RPS4X, ST6GAL1, NRG1, GIMAP2, ITGB8, ATP5MJ, CIITA, ENPP2, TNFRSF1B, SMDT1, GALNT7, TOR4A, RNF135, TCEAL8, SLC2A1, NSL1, RHOU, UBE2G2, PFDN1, FCGR3A, CENPX, NAMPT, VEGFB, TNIP3, GAS7, BAIAP2, PARL, ARPIN, TP53BP2, CCPG1, AP1AR, APH1B, ERO1A, ARL2, SERINC5, ST3GAL1, YIF1A, CD300E, GIT2, SIGLEC12, TM6SF1, PLEKHM2, PAG1, MRPL12, NAA20, LATS2, LLPH, TMT1A, IFITM10, SDHB, PAXX, LAMP2, ADH5, NDUFA6, STUB1, RIPOR1, CHD9, NDUFV1, KCTD12, CREB3L2, SLCO2B1, POLR2K, BZW1, DCPH1, SLC5A3, S100A4, SELENOH, GUSB, ABHD12, RPS13, CXCL9, GNB4, KYNU, DESI2, MRPL41, ERBIN, DENND5A, PSTPIP2, HES4, CHMP1A, B3GNT5, BIN2, RAB3IL1, SEC24A, F13A1, NDUFA3, LILRB5, TSLIG1, PTGS2, DDX21, AQP9, TNFSF10, PPDPF, CCL4, DDIT3, PLEKHF2, STARD3, CHLSN, ITSN1, TES, SLC6A6, PLBD2, COMMD6, LAMP1, DAPP1, RPL12, RPLP0, INHBA, SDC2, PROCR, MRPL52, CERT1, LILRA5, NDUFA11, ARID5B, GGA2, SCARB2, MED10, RPS23, YIPF3, DENR, MFSD1, CXCL8, BNIP3L, RPL35, TIPE2, TMEM258, BFAR, SLC25A37, GASK1B, PTMS, TRAPPC2L, LAMTOR1, PDGFC, RAP2B, ETV3, ATP10D, RPS6, PIN1, CSTB, LST1, LARP4B, LGALS3BP, TNF, NIBAN1, RPS12, GLRX3, MOSPD2, MICOS13, SEC11A, MRC1, LYSET, SH3BP5, MAP4K4, LDLRAD4, CCL18, CEACAM4, POLE4, POLR2G, PSMB1, NDUFB5, ITM2B, SPPL3, ACP5, IFITM2, CXCL2, RPS27A, SMIM30, TCN2, SNAP29, GIMAP6, RELA, GZF1, HADHB, VPS28, RPS8, COX14, GPR132, LSM5, OGFRL1, REX1BD, PGLS, RHOF, VMO1, DUSP4, RBBP8, HACD3, CD68, ANKH, SASH1, VPS37B, ARSA, CKLF, FCGR2A, GUK1, INSIG2, TAGAP, DDX60L, PIK3CA, IRAK1, CXCL3, CDC42EP2, HS3ST1, EMP1, MAP3K20, NTAN1, PCBD1, CYTIP, CLN8, ATP13A3, RCAN1, RASAL2, NT5C3A, GLIPR1, FLVCR2, EPSTI1, IFIH1, TIMM8B, AREG, DUT, NISCH, SRSF7, MITF, S100A8, RPS7, SLC39A11, FNDC3A, RPL29, MRPL27, UBE2N, DENND4A, LTB, SIGLEC10, TWF1, TNFRSF21, HPRT1, RPL41, SLC4A7, RPS15A, DPP9, PCSK5, FAM20A, PSMF1, TMEM160, NPL, NR4A2, GPR35, TNIP2, ERRFI1, CISD1, ZDHHC7, NDUFV3, ITGB5, STOML2, RSAD2, DCTN3, IFIT2, PALM2AKAP2, RPS18, C1orf122, IL1RN, RPL32, SLC9D1, VASH1, USP24, FPR1, SMIM3, TXN2, EPHB2, THOC7, FLI1, SLC1A3, PMVK, DNASE1L1, SLC16A10, SHISA5, CXCR4, DCTN6, LPCAT1, SYPL1, NIFK, AP2B1, POLR2F, SH3BGRL, RANBP1, RPE, SBDS, PCGF5, POLR2I, INSIG1, HCAR3, SUMF2, MSANTD3, SCD, TREM1, CISD3, ABCG1, MRPL47, RGS18, RPL37, HEXB, RPL18A, TCF12, RPL7A, SETD3, CDS2, NDUFS4, FKBP1A, SSB, LAPTM5, TCEAL9, CTSB, HNRNPL, EI24, SGPL1, TARS1, LCORL, TKT, SAMD9L, CD81, EAF1, EIF6, IRAK2, MTF1, MRPL13, CTSC, SLC35F6, GSTP1, GSDMD, MS4A6A, SLC17A5, IFIT1, SOAT1, NUS1, ISCU, SDS, CHM, HEXIM1, ACOD1, H1-0, CDKN1A, BEX3, STK17B, BLVRA, GNPDA1, ARL5B, MPP1, CHCHD10, CXCL16, GLB1, GPAT4, SNX10, JAML, HLA-DQB1, STX17, MAGOH, NSA2, SNW1, SLC45A4, JPT1, PRDX6, SKIL, S100A2, IER5L, SPIN1, RNF7, RYBP, PSAP, HADHA, FNDC3B, CALCOCO2, NOAZFP, SERPINB9, FGL2, SLC60A2, CTSO, MAF1, KLHL24, MMP19, OSCAR, TSPAN15, TNFRSF10B, RIN2, BNIP3, STK4, TIMM13, NR1H3, FIS1, CCND2, ECM1, SEPHS2, CST7, NOTCH2, LRIF1, NRP1, RPLP1, BMP2K, MDM2, TSPAN3, MTHFS, HES1, SLC7A8, MRPL51, EHD1, REL, TLR8, CSNK1E, GRAMD1A, AP5B1, CCT6A, PDAP1, CMTM3, RNASE1, WASHC3, PRKCH, TGM2, TMEM14C, CPNE8, FOLR2, CREBRF, OSBPL8, RAB13, RTF2, NAPRT, PDE4DIP, ZC3HAV1, ORAI1, MRPL54, PLA2G15, GOLT1B, LRRC59, PPM1G, SP1, DDX27, PDCD5, RIC8A, CDK2AP2, RPL30, RAPGEF2, ZFYVE16, SOD2, FUCA1, SLC25A11, SNRPD2, ACSL4, CNN2, MRPS6, PDGFB, ZC3H13, TERF2IP, SNRPC, VDAC2, GNG10, PTMA, TMPO, RBP1, MPEG1, PHLDA2, VSIG4, TPD52, WASHC2A, PHF3, CTSL, S100B, VDR, FOS, ABHD5, CMC2, AOAH, DOCK4, GPR84, SH3TC1, PLIN2, RABL6, SDC3, RUNX1, NFAT5, MRPS15, MARCKSL1, NDUFS8, IKZF1, STAB1, EEA1, ANKRD22, KLHL21, SLC25A44, P4HA1, ATP6V1H, MRPL20, LRRC25, PYURF, SELENOW, SIK3, PSMB5, LAG3, PSMG2, IL10, TMEM41B, RGCC, BCL3, AP1B1, VAMP5, NBPF19, EGR2, CRELD2, MRPL55, PRKACB, RPL37A, MRPS34, PIK3AP1, CXCL1, MYO9A, FNTA, SLC40A1, ATP5ME, EIF1B, LPP, ANKRD28, NDUFV2, CIAO2A, TOMM6, CD38, BMPR2, RPL27A, IFT25, COA8, FCGRT, SSU72, APRT, EIF3G, ARL4A, PSMB10, LSS, NRBP1, CCT7, SERBP1, UQCRFS1, NPC1, AMPD3, NMI, PSMD4, TLR2, TAF3, TMEM106B, DAPK1, INPP5D, TMEM176B, METAP2, RAB11FIP1, PHLDA1, MT2A, MERTK, CCDC50, CXCL5, FAABTP, LUC7L2, CD55, NRAS, P2RX4, IL6, ATP5IF1, DRAM1, GPR155, SRI, ASCC3, ATF6, CD2AP, GOLIM4, SLAMF9, ZBTB38, APC, NEU1, SLC36A1, PAIP1, RPL36, ZFX, PDLIM7, WWP1, ANKRD40, LYST, TM7SF3, LPCAT3, LAMTOR2, UBE2L6, KCNJ2, ATF5, PAPSS2, RPL35A, LRP12, PLTP, PGAM1, STX8, NDUFA7, DPY30, MAP2K1, PCNX1, FAM32A, RPL11, SEMA6B, UQCR11, CIAO1, LSM4, SIGLEC1, BCAS2, SUCLG1, VAV3, GIMAP5, CIB1, ACP2, CSF2RA, USP12, NDUFA10, EPHX1, SAMD4A, SZRD1, PAK1, TET2, ENSA, ITPRIP, ITGA5, CREG1, DNAAF1, MMP12, NAXE, PSMB2, UXT, ASCC2, ADAMDEC1, COX20, PSMB9, ELAVL1, CTSS, TBC1D9, SLC2A6, KRT14, PKIB, CSGALNACT2, ADAM9, COX6A1, SLC31A1, SLC39A10, KMO, ATP6AP2, SUCNR1, RAB11A, MT1X, C12orf57, FBXO34, CA2, DYRK3, CMKLR1, RTCA, APOC1, SLC2A3, DNASE2, FTH1, FCGR2B, METTL9, JMY, SERPINB2, LAMP3, SLC38A7, IDO1, GK, RPS11, MPLKIP, CHCHD1, UBAC2, SLC44A1, CD4, OLFML2B, CPD, CYP2S1, ZNF292, RTN3, FCHO2, RPS2, ATP6V0A1, ACE, CYTH1, C1QC, LILRB2, PEA15, C9orf78, HS3ST3B1, COPS7A, RALBP1, SPP1, DEDD2, SH3GLB1, RNF139, RASSF5, FDX1, TMEM176A, NFKBID, ANAPC11, ME1, PTGR1, CGGBP1, SDF2L1, AMFR, SCCPDH, SCP2, NOP53, PEAK1, MEFV, TNIP1, GNPTAB, ISG20, TXNDC9, GPX3, FLNA, SLC25A33, ABL2, PPA1, APPL2, ECH1, DUSP16, HPCAL1, SMARCA2, NFKB1, SERTAD2, SLC66A3, UQCRC2, ME2, HK2, A2M, HIVEP3, TMSB10, FCGR1A, TPGS1, ZNF281, CD302, CCL3L1, TOM1, IQGAP2, SPATA13, SNU13, EIF3F, TBL1XR1, LAMB3, MAP3K4, NT5E, ETS2, RPS21, TNIK, NFIC, RBIS, HEXA, HGSNAT, B3GNT7, FPR2, CD209, AP2A2, TRPV2, NRARP, RPL13A, CCDC85B, CCL20, IRF7, VAT1, RPS15, RBM23, CFP, NUDT16, FRMD4A, BECN1, CD163L1, GAL3ST4, CCL13, CCL2, TTC19, NDUFB3, TAX1BP3, SGPP1, IRS2, BCAT1, BIRC3, NRIP3, MRPS16, PPIF, RPS25, DUSP5, CCDC59, TNFSF12, CPM, CD163, ARHGAP45, RPL7L1, GLMP, NAGA, GGT5, MS4A4A, C5AR1, DBNDD2, IL23A, NAIP, WDR82, FAM162A, MAF, PTPN12, C1QA, ACP1, ROCK2, DDX42, APOBEC3A, RPL21, ELL2, SH3BP1, RPL19, DGUOK, CCNDBP1, DAB2, SMOX, NUPR1, NAF1, ITPRIPL2, CAMTA1, PRCP, POLR1F, ANPEP, PTPRO, GPNMB, FOXO3, OSBPL1A, PLAU, VCAN, MGLL, BASP1, SSBP3, MPZL1, MCOLN2, EIF5B, TSLIG3B, RUNX3, RNF144B, PRMT9, RPL5, CIAO2B, MAPKAPK3, CD274, ZFY, STX16, SELENOP, ARL5A, ETV5, SMS, TANC2, HRH2, RPL23A, BID, SYAP1, ADM, SMPDL3A, SMAD7, TMEM230, TGFBR2, STRAP, PDPN, C1QB, ZMYND8, NAA10, ECHS1, MKNK1, NOL7, PHPT1, SLC7A5, NDUFB9, KDM5B, STK38L, NDRG1, MRPS21, TSC22D1, MTCH1, UGCG, SLC33A1, SLC7A11, BAZ1A, C2, CXCL10, FLT1, COX16, PLAUR, CITED2, TAMALIN, ADORA2A, ERICH1, PLD3, RPS3A, ST14, RHBDD2, MBNL2, NBN, IGSF21, ADAM19, DDX46, PIK3CB, CTSZ, MAP3K5, HIVEP2, EREG, SDC4, XIAP, TMEM87B, GM2A, AGTRAP, NCEH1, GLS, SLCO3A1, TRABD, UBE2J1, MT1F, DAP3, PDE7A, METTL26, CDC42EP3, MMP24OS, COMT, PDE4A, PLXND1, GART, TNS3, TLNRD1, IFI27L2, ANTXR2, RNASEH2C, GRN, REV3L, MECP2, GAA, SNRPB, RLIM, YWHAQ, CHID1, UPP1, IVNS1ABP, TLR1, CARD19, RBBP6, NOP56, KCNE1, MTR, PLAC8, SLC11A2, SLAMF8, POLR3GL, SLC39A8, HERC4, BUD23, EPAS1, HVCN1, ALDH2, GCLC, ALOX5, ATP1B3, UBE2V2, ANKFY1, ATP13A2, ABI3, DNAJC14, NDUFB8, APOE, GPR107, APOL6, RPL17, SLC38A6, PRNP, SEMA4A, GIMAP8, COPS2, KCNMA1, GDE1, IL3RA, UQCRH, NR3C1, RPA3, MGME1, PAQR8, TCEAL4, RPS3, KDM6B, IDH1, WARS1, SEL1L3, RPL26, SECISBP2L, CHST2, FUCA2, KCNN4, CCL4L2, MGAT4A, CCDC93, TIMP2, EIF2S2, WIPF2, CCL8, MCOLN1, FAM20C, SELENOK, SAR1B, PHB1, CBX3, ERGIC1, BANP, EVA1B, RPL27, TMIGD3, VEGFA, BCL11A, ETFB, PDCD1LG2, LIPA, MOB3A, ENG, DSTN, EDF1, C1orf54, SLC49A4, BCL2A1, DENND2D, CALHM6, RPSA, PSMD8
Column: 12885_2025_14261_MOESM4_ESM.xlsx-Allmakers-DEGs_of_Macrophages

Genes (8): LUM, TDO2, INHBA, WNT5A, COL7A1, DUSP4, CTSK, DCN
Column: 12885_2025_14261_MOESM5_ESM.xlsx-Allmakers-caf-分组-Unnamed_6

Genes (7): INHBE, INHA, INHBA, CRIPTO, NODAL, INHBC, INHBB
Column: 12885_2025_14261_MOESM6_ESM.xlsx-TGF-Expression_level_of_TGFβ_superfamily_members_in_two_groups

Paper: PMC12067746
